Paper: PMC7425065
Gene lists read by software from the paper's tables and supplementary files (Rummagene). Names were converted to human gene symbols, whatever the organism studied; row order is not kept.

Column: 12014_2020_9293_MOESM6_ESM.xlsx-Sheet1-Gene_name
Caption: RAS signaling pathways in our previous study. Western blot confirmed higher expression levels of P50/P**6**  Additional file 6: Table S3. Venn diagram and same proteins
Genes (1809): DUSP23, FBN1, TRA2B, IFI35, TBCB, MRPS33, GPT, LCN2, DCTN3, CFD, ANXA6, GDI2, ATL3, MYO1E, AHCY, CRABP2, ACAA1, EIF2S3, SF3B5, ADH1B, ACAA2, PSMF1, FAM162A, PSME1, CYBA, CTHRC1, OXR1, UQCRH, COPZ2, STAT1, RBBP7, SLC12A2, LANCL1, WDR19, ITGA1, ECH1, MYO1G, RPL27, CAPZA1, ATP6V1C1, ESRP1, ALDH1L1, BRI3BP, CD109, UBE2I, LMBRD1, PLBD1, LSM8, TXN, CTNNA1, GLO1, AOC3, PITHD1, KARS1, CERS3, RPL10, NDUFB1, MACF1, CCT3, HSP90AA1, THEM5, ECI1, COLEC12, SARNP, NNMT, DDX3X, DR1, EEF2, BST2, PRMT1, EPHX2, CCT4, LAMA5, GFRA3, CNDP2, KCTD12, LETM1, GSTT1, CAP2, MRAS, PSMB7, KPNB1, SUN1, CYRIB, RPL7A, APOC1, CS, SMARCD3, ST14, ELANE, MYH10, HLA-DRB1, RANBP1, VCP, RPL15, EMC2, SF3A2, TWF2, GRN, MT-ATP6, CMA1, SYNE1, PCYT2, FDPS, MCAM, PDS5A, AP2A2, GDPD3, TCERG1, RPL6, PSME3, HSPA5, RPS20, CD74, IAH1, RPL32, ANKHD1, GUSB, ALOXE3, RPS12, EIF6, RECK, RPL18, MGST1, CLIC4, SMS, KPNA3, PSMA6, ALOX15B, STX12, VKORC1, CCT6A, ZNF185, FGB, NARS1, ACTR2, DKC1, RPS24, DST, COL1A2, SRSF2, SYNM, ALDH7A1, PPT1, PABPC4, SEC23B, CKAP4, PRDX4, MPST, GADD45GIP1, TUBB, SLC3A2, SMYD5, GNAI2, CFAP298, PLCB4, CTTN, ATP6V1F, RPL13, ATP6V1G1, SEC31A, ATP1A1, MRPL39, EXOSC6, AEBP1, MAN1A2, LCP1, HTATIP2, NUP50, DEK, S100A6, PARVA, ECPAS, COX5A, MRPS5, HADHB, ACACA, PRKDC, SNRNP40, PURA, PRRC2A, RPL12, CKMT1A, RPL37A, ANXA8, LAMP2, TM9SF2, GART, CASP14, STXBP2, SNX2, PLG, AWAT2, RPL34, AHDC1, PRDX6, SNRPF, GNA11, SHTN1, LMCD1, RPLP2, HSPA12A, LAD1, PNP, HIBADH, SLURP2, TAP2, FYCO1, NUDT5, TCP1, EPB41, RPLP1, DHX9, MRC2, HSD3B2, HDGF, RAB8B, FBLN5, APOE, ABCA8, DBN1, HNRNPH2, PCOLCE, DRG1, PRKAR2B, SF1, AGPAT1, MYDGF, TMOD2, BICD2, FABP7, RELCH, FLNA, ACTN4, ABCE1, GC, DDI2, MAGOH, GIGYF2, UNC45A, MYCBP2, RPL36AL, PSMC4, ROCK2, HLA-DQB1, PREP, EPHX1, FKBP9, COTL1, EIF3E, MBOAT7, TUBB4A, CSPG4, SMAP1, TTR, MYO1C, RUFY1, CHD4, MXRA7, MIPEP, PGM5, FASTKD4, PCDH7, A2ML1, ASPRV1, DDX5, CTR9, CTSS, CDH3, S100A1, PPCS, RNASE4, NCBP1, SNRPD3, GLUD1, HNRNPA1, LMOD1, NIPSNAP3A, GLRX3, ETFB, BCS1L, MTREX, OLFML1, GSR, F12, EEF1G, MRPL40, NDUFS4, XRN2, C8B, S100P, FLNC, ACTR3, ITIH1, ECHDC3, DHX38, CRTAP, UBE2H, GTF2I, NT5DC1, USP24, GNPNAT1, DYNC1LI1, POLR2E, AIFM1, ATP5MF, EIF3C, ZNF648, EIF5, FBLN2, ARF4, IL18, IPO7, PPM1G, PPIL1, IARS2, EIF3H, YWHAG, STAT3, SRP72, UBA3, MATN4, SLC25A5, ECHDC1, NXN, UBE2K, ACADSB, ERH, SEPTIN11, NIBAN2, SPRR1A, ENTPD1, SNRNP200, BNIPL, NIBAN1, HADHA, CAPNS2, DPM1, CST6, GFUS, TOMM70, CDH11, HIBCH, BPHL, TMT1A, TPR, HLA-DPA1, TNPO1, NEBL, PLOD3, SEC24C, SPTBN1, NME2, GGCT, FBXO22, LAP3, KLC3, MSH2, YWHAZ, RPL26, RTN1, ENO1, MFAP5, CD207, ZNF787, PSMC2, LMNA, USP7, SLC44A2, ORM1, EIF4G2, BPNT2, EIF2S2, SNRPN, LDHB, BLVRB, ABHD14B, ARFGAP1, KLK7, JPT1, STX4, NCALD, PDAP1, CPSF6, WARS1, EIF2D, RAP1GDS1, ATXN3, EFEMP2, ISOC1, USP14, KLK6, KPNA6, RPSA, ACLY, PCBP2, ACADM, EMILIN2, DDX21, DLD, DDR1, DOCK7, RPL27A, BZW2, CAV1, RPL35, BAIAP2, MRGPRF, SERPIND1, PDLIM1, JUP, UBE2L3, SRSF3, CRK, MAOA, MRPL24, CHMP5, PSMD11, DSG3, GALE, RAB3A, EZR, LARP4, SOD3, QRICH1, PSMD5, RCN3, R3HDM1, GSTM3, TXLNA, HSPA4L, TM9SF4, PBXIP1, MPO, APMAP, ARL3, DSC1, CALM3, FADS2, FMO5, SORBS3, SPTA1, MPV17, CIAPIN1, CNTN1, CLEC3B, HSP90AB1, RAB11A, SLMAP, LUM, CDC5L, VSIG4, XRCC6, PTGFRN, TGM1, GPX1, AKR1D1, ATP1B3, WASL, SETD3, RBM12, MECP2, PLS3, LAMB1, PAICS, PSMD8, TRMT112, CETP, CYB5R2, NUCKS1, UBE2N, PARP1, NAA50, RPL17, TLN2, DDX6, DSG1, GNAS, MMS19, PSMC6, GLIPR2, FUCA1, B2M, CSNK1A1, RPA3, MPRIP, AHSA1, HIP1R, PPP3CA, YWHAB, KDSR, PTGIS, LY6D, RACK1, FSTL1, ANXA8L1, CCDC50, ALCAM, RALA, UGP2, ATP5F1D, RNPEP, CLTC, TYMP, MVK, TAPBP, SFPQ, MGST3, EIF3M, PPP2R1A, ALDOA, CBR1, STRN, PPP1R18, MYL6, C1S, ASPH, RPS25, AKT2, AKR1B10, S100A10, PSMC3, TRNT1, NCOA5, MGMT, SUB1, C6, GPX4, PSME2, RPL19, SOD2, S100A8, TBC1D2, IQSEC1, CD55, MRC1, PLPBP, CD44, PRDX2, POF1B, DECR1, LRG1, CUTA, RPL18A, PSMA4, RPS27, LIMA1, RPL5, RPS3, SART3, VSNL1, PRG4, LMNB1, OAS1, FHL1, PODN, HADH, PLIN1, EXOC7, PMPCA, TRIM28, GTF2F1, PLIN4, TXNDC17, H1-4, RPL30, AHNAK, DSC3, XRCC5, SRP54, MYLK, PHKA1, TXNDC5, H1-10, CD81, FGL2, S100A14, AHSP, GSTM4, HNRNPDL, UBA1, SNRPC, ADCY7, SERPINB1, EPS8L1, EEF1D, PYGB, DIAPH1, FABP4, CAVIN3, PSMB4, VPS18, PTBP1, APPL1, P4HB, EIF3A, SNTB2, HDHD3, SLC39A14, PHGDH, HSPA8, KANK3, MMP9, LRP1, EPHX3, ACTL6A, TIPRL, GPNMB, AKAP7, GNB1, VPS11, SLC25A1, BLMH, SEPTIN7, MT-CO2, TAP1, CD46, RAB5C, SF3B2, COLGALT1, DTD1, RPS19, DAB2, CCDC124, HBA1, MNDA, WFS1, TNXB, RAP1B, MPZ, PAPOLA, EIF3L, EMC7, WDFY1, ATP6V1B1, AK1, OAS3, CHLSN, GSDMC, S100A16, PSMD14, DES, RPL7, H3C15, MCCC2, PCYOX1, NUCLEOLIN, DEPTOR, SMU1, ARHGDIB, SYNGR1, EIF2A, RBX1, GGPS1, TNC, SF3B3, AP3S1, RPL28, FLNB, PKP3, ANXA11, SBDS, C8A, F10, ITGB1, CA3, PSMD12, EVPL, PRRC2C, LAMA4, DPP4, CLCA2, ABRAXAS2, SORBS1, STX7, GM2A, DARS1, C5, GPX8, STXBP1, GIPC1, UGT1A8, SMPDL3A, TKT, LYPD3, IL36RN, RPN2, HMCN1, YBX1, SPR, RPL35A, RECQL, MACROH2A1, CD47, TOLLIP, TBC1D17, IQGAP2, PFDN2, ASS1, DNM1, EPCAM, SMC1A, CACNA2D1, ITGB3, NAGLU, ACP3, SNX1, DNAJB11, HNRNPF, ITGA5, TMEM45A, CLIP1, DCLK1, PSMD3, CFL2, GBP2, CTSG, SPTB, AK3, SLC25A12, EPRS1, CALU, PAM16, UQCRB, EIF5A, SDC1, MVP, FCER1G, PI3, NUP54, RAC2, ANXA5, PITPNA, PGM1, UQCRFS1, COL17A1, SAMHD1, DTX3L, ALDH1B1, MFAP4, PDIA3, SELENBP1, TUBA4A, RPL36, ARMCX1, CKAP5, SAT2, PSMB10, COL12A1, HNRNPR, XRCC1, SYNCRIP, RER1, HEXIM1, RDH12, POFUT2, XPO5, RPS21, PRPF8, SRPRB, FARP1, NAMPT, FMOD, DNAJB2, EHD2, STK39, FKBP4, ADAR, CAVIN1, DHX29, TPPP3, YTHDC2, TTC39B, COPS6, TARDBP, CSDE1, LNPK, COG7, EIF4H, PA2G4, ACAD9, DPYD, HP, STMN1, UBAC1, PARP9, ARPC5, F13A1, CCDC47, PSMD1, CA1, LGALS1, OPTN, RAB21, EIF4E, CCN5, SND1, SERPINB3, OSBPL11, SEC22B, GSDMA, CPT1A, TSPAN8, SBSN, TMED4, RPS16, IL36G, DCTN4, SLC1A5, CBR3, RSU1, ECHS1, SRP68, EEF1E1, HLA-DRA, CD248, HNRNPD, RPL3, CORO7, GFRA1, EIF3K, STAT2, RARS2, MAP1A, SCAMP1, ITGB4, S100A12, LRPPRC, GALNT2, FAP, SAE1, CD63, HINT3, SUCLA2, CAPNS1, SERPINB4, YBX3, TAGLN, RPL23A, KLK8, EPPK1, SNRNP70, STRN4, CTSB, SIRT3, ATP2B4, FCGBP, HEBP1, TREX1, RRAS2, GCA, ACAD10, GOLGA4, PPP4R2, SMARCC2, ITGB2, ILF2, TMEM109, HYOU1, PITPNB, EIF2S1, UNC93B1, GSTO1, TMEM164, ARPC3, CTBP1, PKM, RPS18, EEF1B2, CPA4, PANK4, MRPL12, AIMP1, NMT1, DDX18, ANO10, RANBP2, PSAT1, LAMC1, PEBP1, CXCL14, CLTA, ESYT1, KRT1, LARS2, LOC102724594, ASCC1, GID8, APOL1, ADD3, PDGFRB, ITGA2, COL6A2, LIPE, COL5A2, HNMT, GGH, CAMK2G, TPM1, PARP4, PTRH2, PPA2, FERMT2, TRIM29, ITPR3, ADK, UBLCP1, GNG2, DMTN, CASP1, F2, GRK2, H2AZ2, CTPS1, UCHL1, ILK, ATP2A3, DPYSL3, PRKAG1, PAFAH1B2, SLC7A1, ACADVL, TPT1, FKBP1A, CCT2, PSMD9, HBB, AQP5, APEX1, YARS1, PPIH, CCDC125, PPP1R10, HAL, HAAO, RAB3D, SPRR1B, PRKAR2A, RPS10, KLK13, PLCD1, MYH14, SMTN, MSN, ILKAP, KLK11, EIF4B, TRIP10, INTS13, CAB39L, PLGRKT, BCL2, PTGR2, PSMD6, IDH3A, ANP32B, HPX, CYP4F22, EFEMP1, MAPK13, NNT, PTPN1, STAB1, SH3BGRL, G6PD, C4BPA, S100A7A, EPS15, HSD17B12, HMGCS1, COL3A1, CNN1, CNOT10, MAP1B, RNASE7, ILF3, CHMP4B, H6PD, SRPRA, NACA, SNAP29, SFRP1, USP15, SNCG, ZC3H15, VIM, DUOX1, BZW1, GDI1, CDIPT, FKBP10, RARRES2, ITIH4, BDH2, ARG1, CORO1A, KHDRBS1, LRRC17, AKR1C2, EPB41L2, SERPINF1, STAU1, HNRNPH1, CALML5, HTRA1, UBXN4, CCT7, PFN1, EIF4A2, APRT, GANAB, ABCA6, CLINT1, NCCRP1, VIT, HUWE1, RPL8, DAZAP1, SDHA, CTNNB1, PXN, FRMPD1, NRP1, PSAPL1, COL28A1, ABHD11, GSTM5, CACYBP, TBC1D10A, SRPK1, CROCC, NHSL3, ANXA1, RBM39, STIM1, CYBRD1, ITGAM, RUVBL2, CRYBG1, SNRPD2, CLIC1, CORO1B, CAPG, SHMT2, GSPT1, PRPF19, CMPK1, SACK1H, RPS9, ETF1, LIG1, SCPEP1, COX7A1, CDK4, TGM3, EIF4A1, CTSZ, PMM2, RPS13, NPM1, SMC2, IDE, MMUT, NAT10, ANK1, MSMO1, MROH1, EIF3J, LTF, MCCC1, RPS4X, SNRPB2, FDFT1, CALB2, RPS2, CCT8, CAPN2, CPQ, TIAL1, RPL21, GOLGB1, GPX3, CD36, PSMB3, ADIRF, SLC4A1, IPO4, CTSK, GALK2, TP53I11, CHI3L1, ACSS2, PI16, HLA-A, RPS26, GPD1L, RCN1, ATP1B1, CTSD, HSPG2, NSFL1C, CRAT, GOLPH3, EIF4G1, JAM3, FGG, FKBP7, HNRNPK, MDH1B, CHMP2B, STT3A, IDH3B, CCL21, MFF, PPP1R3D, ERO1A, FARSB, ITGB5, S100B, VPS13C, GREM1, PTK7, ANXA2, PSMC5, MT-ATP8, TF, CBX1, CYB5A, S100A9, CALD1, COL4A2, CCT5, UBE2L6, RPL38, DNAJA2, SWAP70, PPIA, ASPN, BIN1, VCL, CNN2, COL14A1, KHSRP, STARD5, LGALSL, AGRN, PECAM1, SF3B6, CNPY4, MLEC, COL6A1, MFGE8, HCCS, PFDN5, RPL24, OSTC, OXSM, GATD3, RPS6, PFKM, ADA, UCHL3, PSMD7, NUCB2, RPRD2, SRSF6, PROS1, HMGB1, EXOC4, PSMA1, KRT18, PGRMC2, DDX39A, TK2, TLCD4, ARHGEF1, ODR4, MCTS1, SERBP1, MARCKS, ALDH2, RAB8A, RANGAP1, MCM7, GLOD4, KANK2, COL1A1, API5, SP100, RARS1, DOCK1, RPS3A, LGALS9, CBX3, EIF5B, FERMT3, PTPRC, OLA1, POR, NAA10, AK4, AIF1L, H1-5, PRKG1, RPS6KA1, MATR3, PSPC1, PARK7, RRAGC, AUH, KRTDAP, VCAN, PSMD4, PLP1, AHNAK2, FARSA, MAT2B, PAK2, SNW1, STK4, CDS2, CYB5R3, ACAT1, THBS3, TRAP1, TUBA1C, RPL11, TSNAX, TPM4, AGL, HARS1, CARHSP1, PUS1, NUCB1, AKR7A2, EIF3G, FKBP5, CPNE1, RPL13A, CDA, RPS7, ATXN10, HEXB, CRYZ, SPRR2A, ABRACL, HNRNPA0, INF2, ABI3BP, ERAP2, CWH43, GYPC, UBXN7, TIMM9, CMAS, LDHA, BPI, METAP1, LTBP1, RAD21, SERPINB12, SQLE, SRSF1, VAMP8, HNRNPL, STK24, DSC2, ARID1B, GSTK1, HP1BP3, ADI1, SAR1B, APOB, UBE2D3, RUVBL1, MYOF, COL4A1, RPL10A, PRIM2, NQO1, H1-0, TUBB6, CAMK2D, NT5C3A, ANK2, HNRNPM, COMT, RPL23, GLUL, CWC22, GALT, SULT2B1, RAB18, AKR1B1, CTNND1, VPS35L, CIB1, PSMC1, NID1, FASN, VAPB, ACSF2, PPA1, ATP5F1C, PRELP, MMP2, HRG, ITIH3, EVL, PDHA1, OGN, RIPK2, CD40, SFN, PALM, HLA-DQA1, BDH1, CD34, POGLUT3, VPS50, LRRC59, PSMD2, TRARG1, LLGL2, HPR, CERT1, KATNAL2, PDXK, CKB, DHDDS, CPA3, SEC24D, BAG3, AMBP, AHCYL1, PALLD, SLC16A7, DHX15, ADRM1, RPS15A, PDLIM7, GNAQ, TXNDC12, ACSL1, RPA2, FUBP1, PRXL2A, MX2, ALDH9A1, CYBB, RPN1, ETFDH, LY6G6C, MCM2, PTER, VWF, UBE2G1, TMX4, CLYBL, NSUN2, SEC63, MOB1A, EXOSC4, RPS28, HSPE1, VIRMA, TXNRD2, CRYAB, SPTAN1, C3, SEPTIN6, SET, RHOT2, RPS11, AGPAT3, VAT1, RAB10, PRKCSH, PCBP1, HSPA14, FBP1, MACROH2A2, SRRM1, MYL9, AFM, LMAN1, HSPH1, EFTUD2, VASP, MRPS31, APOH, SPARC, EPX, MBNL1, HDHD5, METAP2, BID, MYH11, CZIB, PRDX3, F9, HMGN5, SRM, MFAP2, GOLIM4, SERPINB8, RNH1, ZMPSTE24, LARS1, RALY, DOK2, CCDC80, NONO, HMOX2, PLEK, HSPA9, SRRT, TUFM, HSPA12B, SEC23A, TNS1, MCM6, MAOB, RAN, C1QBP, ZNF207, RPL31, S100A4, CRABP1, SRD5A1, COL15A1, CAP1, ALDH3A1, PPP1R14A, TIMP2, DNAJB1, UTRN, GSTA4, H4C1, P4HA2, THRAP3, LGMN, RTN4, SRI, RRBP1, APOA4, UBAP2L, LYZ, RPS14, ALOX12B, ARFGAP2, PTPN12, ALOX15, MVD, STRAP, LGALS3BP, ADH5, EIF3B, MPP1, BUB3, MAP4, CAB39, RRAS, RPS5, SLC27A4, BCKDHB, CDC40, PPIC, S100A13, RBBP4, VASN, GBE1, NUDC, CDSN, DSG2, APOA1, ALDH6A1, PRDX5, NASP, PSMA7, LRRFIP1, ANKRD22, BASP1, RAB7A, CAMP, SGTA, SDR16C5, MTAP, ITGA6, ARPC1A, NUP85, NLRX1, PLRG1, SQOR, COL18A1, PON1, ANXA7, BRK1, TIMM13, ITGAV, KNG1, GLG1, P4HA1, HK3, A1BG, RPS17, CTSA, APOBR, NRDC, GLTP, COXFA4L3, GPD1, ACO1, NUMA1, FBN2, AIMP2, S100A7, APOC2, PCNA, SULT1A1, SEC24B, RNASET2, DNAJA1, DLST, SERPINB7, RPS27A, RDH11, WDR11, PRPF40A, IMMT, AHSG, COPZ1, MYH9, ARSF, SRP9, GAA, FGA, KIF5B, MYBBP1A, MME, COL6A3, SCARB2, ADD1, ZRANB2, COMP, CNOT7, LRATD2, DDX23, FAH, COPE, AACS, RHD, ANXA4, PLEC, MCM3, CORO1C, NEFL, CSTA, ATL1, ANPEP, PIP, ALDH1L2, GCSH, SCRN2, VPS26C, ACO2, L3HYPDH, FEN1, IMPDH2, MX1, CSTF2, PTGES3, RPS15, EML2, ECI2, SERPINB13, DCTPP1, PGRMC1, ECM1, BPGM, DPP3, DCD, SUPT5H, MRPS21, ARL6IP1, ACSBG1, TOMM40, PMVK, PKP1, SDF4, HNRNPU, SERPINA1, TRIOBP, TJP2, CAVIN2, RAB25, IST1, PUF60, RAB27A, HINT2, DAG1, STEAP4, GSTP1, GAPDH, SUCLG2, ACIN1, MAMDC2, ISYNA1, EIF2B1, EIF3F, PDIA4, PEA15, CALML3, NCF2, ALDH1A1, ANO6, CADM3, HEBP2, DHRS4, PDHB, HNRNPA2B1, OLFML3, NAXE, IARS1, IPO5, ABHD12, BCAM, LYPD5, FAM114A1, MUC1, A2M, TOM1L2, DGLUCY, FBLN1, GBP1, SFRP2, PHYHD1, MDH1, HEXA, RETSAT, TLN1, NDRG2, APOC3, STAP2, DEFA3, PLP2, SSC5D, HSD17B4, NXF1, CD5L, IGFBP5, IDH1, ZFP36L2, ATP6V1B2, SERPINH1, NID2, SUCLG1, LAMB2, SLC2A1, SSRP1, ESYT2, P3H1, GGT5, RSL1D1, AKR1A1, HBD, HNRNPAB, GMPS, EIF2B2, CD151, TCHH, TFRC, APEH, CPSF7, S100A2, VPS35, GPAM, LHPP, CSE1L, SFXN3, RRM1, SERPINB6, EEA1, FABP5, SURF4, HSPA1B, WASHC3, ETFA, ACOT7, NFIX, CSRP1, C4BPB, DNAJC9, GSTM2, TMEM43, SERPINB5, CFH, RPL14, COL6A5, DPYSL2, PSMD13, HSPA4, KYNU, MGLL, ACOT9, SF3B1, EIF3I, PDIA5, NIPSNAP2, STIP1, LPP, PAPSS1, PABPC1, IL1RN, IFI16, PTMA, CES1, UBA5, EIF1, HNRNPC, RWDD1, FCGRT, CFL1, EIF4A3, SCIN, CD59, CLUH, LMNB2, BAG2, QDPR, CLEC14A, SNRPE, DNASE2, KIAA1217, VARS1, TTC1, RPL4, PYCARD, STOM, MCM5, UBL4A, RIGI, GNG12, STMN2, AKR1C3, BCL10, AKAP12, SEC62, GMDS, IVL, EDC4, CDKN2AIP, TMBIM1, NECTIN2, ME1, SLC25A11, EIF1AX, PDCD10, CNBP, CRIP2, DDX46, ACTN1, DDAH2, ARPC2, HMOX1, TXNL1, MATN2, RHOA, TPSAB1, BBOX1, TAGLN2, TPD52L2, DCN, NUDT21, EGLN2, SORBS2, COL6A6, PLOD1, MMGT1, SOAT1, HMG20A, CDK1, PM20D1, IDH2, RPS8, NAA15, TMLHE, RPL22, IFIT1, CAPRIN1, LTBP4, ATAD3A, FKBP8, ZC3H4, DSP, LRRC8A, G3BP1, DHTKD1, UTP14C, APP, MRPS27, S1PR2, CD99, MMP14, APOC4, ATXN2L, BOLA2, ERGIC1, SHPK

Column: 12014_2020_9293_MOESM6_ESM.xlsx-venn_diagram-Unnamed_0
Caption: RAS signaling pathways in our previous study. Western blot confirmed higher expression levels of P50/P**6**  Additional file 6: Table S3. Venn diagram and same proteins
Genes (727): SDHA, XRCC5, GSDMC, CRABP2, PNP, DAZAP1, SULT2B1, STRAP, ARSF, PCCA, NAA15, GM2A, GLRX3, SULT1B1, HSPA14, RPL14, STRN4, DTX3L, CFAP298, NQO2, ZAP70, RIPOR2, FKBP5, ELANE, RBM39, ME2, HADHB, KLK11, TRMT112, CTSS, COX7A2, MAP3K4, SMPDL3A, YES1, EHD4, RPL24, AHSP, MAOB, ASCC3, CNOT10, HMOX1, RPL37A, PTMA, RPL18A, NDUFB4, VTA1, SF3B3, CTSB, ISCU, BOLA2, CCDC88B, PSMD5, EIF3E, HSPH1, HIBCH, NDUFA9, RAB27A, RPL22, NNT, RPL32, CSK, CYBA, ITGB2, SLFN5, SIN3A, HPS6, SERBP1, PTPRC, HLA-DRB1, RPL23A, LYZ, ANK1, RIGI, MYO1F, EIF3B, NUDT19, SLC27A4, PPTC7, S100A8, RCC2, RPS27, RBM8A, GID8, PDAP1, HM13, LLGL2, RPL31, ATP5MG, EPB42, PYCARD, RPL17, FBLL1, IL36RN, ARG1, S100A7, ATP5F1A, GUK1, HACD3, ACLY, ABAT, FASN, NACA, GBP4, MCM7, LARS1, PSME3, ETFDH, DEFA3, CNDP2, DDX21, FAM120A, VPS29, CCL21, EXOSC4, SRSF5, MT-ND6, GTF2I, RELCH, RPS9, MRPL13, NCLN, STOML2, SSRP1, FABP5, CASP14, VIRMA, RTCB, NDUFB9, PRKAG1, PRPF19, TMX1, MOB2, CCT8, ARFGEF2, CCT3, RUVBL2, GCN1, PLRG1, TIMM44, ARPC5L, TFG, PUS1, YBX3, SMC2, ATP5F1C, KLK6, STK10, RPL23, IDH3B, COPA, EIF1, TOMM22, JAK2, CSTB, SDR16C5, PRPF6, PPP5C, NSUN5, VSNL1, COX5A, CLPP, EML4, CDK1, VARS1, NCOR2, PAPSS1, OCRL, SUCLG2, VPS35, PRIM2, MAP1S, CSNK1A1, SEC24C, MTREX, VDAC1, IDH2, LARP4, HMGB1, SLC3A2, LOC102724594, UFL1, SERPINB3, HTT, CLCA2, MPO, SHMT2, MAPK14, MRPL40, VDAC3, LMNB2, XRCC1, UBLCP1, ARFGAP2, NAGK, SEPHS1, NT5C3A, PYGB, HLA-DQA1, SPRR2A, RNF213, LAD1, OXCT1, PRRC2C, RPL35, UBA2, RPL28, ACSL1, SDHB, PNKP, HNRNPH2, PLBD1, RPS17, EPRS1, KLK13, MYBBP1A, HP1BP3, KLK7, SRP9, SDC1, SERPINB1, DSC3, ARFGEF1, DDX46, GSTM4, GEMIN4, SEC61B, TATDN1, TXNDC12, DDX18, PDS5A, SMARCC2, RECQL, CIAO2A, SPRR1A, SPATA13, LYPLAL1, TGM3, SACK1H, KRTDAP, PARP9, RANGAP1, CSE1L, CPA4, NOP58, METAP1, AIMP1, RPS5, AP1B1, EIF4E3, ISG20, LYPD5, MTA2, DOCK11, GPD1L, GCLC, TCERG1, DCK, PIP4K2C, STAT1, LY6D, EZR, SMG7, PI3, GIMAP4, RUVBL1, COG6, RAB3A, NLRX1, RPS3A, IKBKB, CLUH, S100A12, YARS1, PGM2, PGAM5, DHX15, TAP1, NPC2, GSTK1, CYBB, SLC7A1, RPS15, USP4, EIF6, UBE2G1, MNDA, ARHGAP17, PARP1, ANKRD22, MAP3K2, HEXIM1, BZW1, PFKL, NFKB1, BZW2, FBL, DHX9, DDX6, HAL, GALK2, DUSP23, FKBP11, SCP2, CYFIP2, PEBP1, GLOD4, THEMIS, RPS13, MX1, EEF1E1, BDH1, SBF1, SNRNP200, WDR1, SYNE2, OCIAD1, CAMP, AP3B1, HADHA, ZNF648, DDX23, PIK3CB, TK2, PCNA, ZFP36L2, RPS7, GLO1, NAA50, S100A2, KARS1, LTA4H, CXCL14, CARS1, SLC4A1, GPD2, GSDMA, CCT5, ILK, IQSEC1, MCM5, PRKCH, NCKAP1L, CA1, OSBPL9, HDHD5, EIF3J, TRIM28, CORO7, RPL27A, UTP14C, CCT6A, GBP2, RPL36AL, ALDH3A1, ACADM, ATAD3B, NONO, GCA, TAOK1, MYO5A, TSLIG3B, LBR, NNMT, RAB2A, SMC3, ECHS1, YWHAB, INPP5D, PSMD6, COXFA4, HSDL1, HNRNPAB, MTX1, CSTA, ATG3, DDX39A, RPS8, MARK2, IL36G, MCM2, CPSF2, HBD, SERPINB4, PSME2, NDUFA6, DDX54, RFC4, SUB1, QNG1, SMC1A, TUFM, CKAP4, ACBD3, SMYD5, RDH12, S100A9, MRPS27, MAT2A, MCM3, EIF2S2, DNAJC9, A2ML1, SSBP1, SLURP2, NCCRP1, CTSD, EIF4A1, RPL7, DBR1, NGLY1, PSMD10, SH3BP1, PTK2B, TYMP, IDE, SMCHD1, TRAPPC8, CHCHD3, CRYZL1, PRKCQ, RAD50, GLTP, SLC25A3, EIF5B, IMMT, RPS19, HSD17B10, PDHA1, TXLNA, HK3, MCU, SUCLA2, ARPC2, EHD1, VAV1, TGM1, NDUFS8, AARS2, PRMT1, CERT1, NDUFA8, RSL1D1, TSPO, DYNC1H1, RHD, OAS3, OAS2, CYP4F22, S100A7A, MIOS, SF3B6, VAV3, MX2, OAS1, GGCT, PURA, SBSN, MARCKS, EIF3I, PBDC1, MTOR, HSPA4L, RCC1, PA2G4, ACP3, RAN, MVP, GLUL, TRAPPC12, ATIC, ASAH1, RPLP1, ARIH1, SEC61A1, PYGL, CPT2, PSMC3, STMN1, SERPINB8, CDC40, CORO1A, COX4I1, HBB, MS4A1, STT3A, NOP2, ADH5, UBE2J1, SRP72, RPL3, SCYL1, PRKDC, GFPT1, STAT2, GLYR1, CASP8, RRM1, MRPL39, FLII, SLC2A1, RARS1, STAP2, TNC, PLGRKT, DENND3, PITPNC1, BPI, VPS11, RPS28, GART, DRG1, SKAP1, RPS10, AKR1A1, TUBA1C, NFKB2, ASPRV1, TBK1, DUOX1, AHCY, SQOR, FERMT3, HLA-DPA1, MMP9, ESD, UBR4, DOCK8, OTUB1, CHMP7, PAK2, MAPKAPK3, NDUFB8, NAMPT, IVD, CNP, DSC1, PAFAH1B3, DGKA, XRCC6, PCK2, EIF3L, NCF2, XPO1, CBFB, PIK3R1, LANCL1, UQCRC1, SSR1, SEH1L, CZIB, LDHB, FCER1G, CIAPIN1, LGALSL, ECHDC1, RPS20, PIK3R4, UGP2, CCDC124, RPL26, LTF, BUB3, CACYBP, SVIL, PLCG2, LCN2, TPT1, RPA2, ACO2, RPS15A, IVL, SRPK1, RPS11, ELOB, EIF3D, LMNA, CD3D, FEN1, PPP1R7, MAP2K2, NSUN2, APOC4, ADCY7, DOCK2, DOCK10, SNX1, USP10, HNRNPUL2, DDX17, SPRR1B, EIF2B1, DARS1, NDUFS1, MRPS22, TAP2, EEF1B2, MAP2K1, DNAJA2, ACOT7, SPTBN1, CYB5R1, EIF2S1, OPA1, MRPS21, PSMC5, IFI16, RPS26, COX7A2L, ANXA8, NUDT5, SAMHD1, SARNP, PADI4, ESRP1, IL18, MDH1B, RPL21, EGLN2, PPIL3, SRSF6, IPO4, DDX5, RABGGTA, EVL, PHB1, GBP1, TPP2, UBE3C, RPS21, G3BP1, RBBP5, SERPINB13, ERAP2, PRDX3, H4C1, JPT1, PELO, H1-5, PMM2, MIX23, LSM2, DEK, TUBGCP3, SNW1, PSMC4, ABCE1, TPMT, TOM1, RPS24, HBA1, CCT7, XPO5, AP2A2, LONP1, CLIC3, FH, UQCRB, ACTL6A, SKIC3, TMEM45A, NAA10, RPL19, PRKCB, RPSA, CNOT1, SF1, ALDH2, USP8, GMFG, CTPS1, VSIR, ATP5F1B, XRN2, EEF1D, MYO18A, RNASE7, KYNU, TBC1D2, ACOT9, EEF2, U2AF1, IMPDH2, SLC1A5, TIMM29, ALOX12B, R3HDM1, YBX1, MCM6, UCHL5, DKC1, ZNF512, PSME1, VPS26C, NPM1, UGT1A8, SNX8, SRPRA, VDAC2, DOCK5, SFXN3, CERS3, ATP5F1D, ADSS2, SUN2, RPS2, SRP68, MSH2, SOD2, SSR3, SART3, ATM, CALML5, AIP, S100A14, EIF3M, ACAP1, PML, UBE2D3, CIAO1, PTPN6, HLA-A, AKR1B10, PPP3CA, LYPD3, MCCC2, POLR2B, SFN

Column: 12014_2020_9293_MOESM6_ESM.xlsx-venn_diagram-Unnamed_6
Caption: RAS signaling pathways in our previous study. Western blot confirmed higher expression levels of P50/P**6**  Additional file 6: Table S3. Venn diagram and same proteins
Genes (245): RPE, JAM3, ARMCX1, GCSH, ATP5IF1, COX6B1, TSPAN8, CD63, EPHX1, FBP1, SORBS2, RRAS, MYLK, PPT1, ALOX15, CTSG, SPTAN1, EFEMP1, FDPS, FMO5, AQP5, CORO1C, MYH11, EPCAM, SERPINF1, LRP1, RAB5B, C2CD2L, DSG2, BRI3BP, LMBRD1, LARS2, RECK, TNPO2, DHDDS, GNG5, CEP76, ABLIM1, ACACA, CLEC3B, PM20D1, CNTN1, CYBRD1, DNAJB4, CD81, MRAS, SFRP1, TPSAB1, LRRC17, NOXA1, H2AZ2, PRKAR2B, DCD, MGMT, RTN1, GSTM5, EMD, MATN4, FBLN1, NEXN, EIF4A2, CTHRC1, MRC2, TMEM164, SLC16A7, ACSBG1, ADIRF, GNAS, LAMA4, NCALD, ASPN, RGCC, COLEC12, ANXA5, DES, GMDS, EPX, S100B, FBN2, UCHL1, HMGCS1, HSPG2, SSC5D, TPM4, PLIN4, PDXK, NIPSNAP2, SRD5A1, ATP1B1, AHDC1, LASP1, PALM, CCDC80, GPD1, PLEKHO2, MFAP2, VASN, CRAT, PLCB4, TIMCC, GSTT1, DDHD2, VCAN, H1-0, SLC12A2, FAH, CD59, PCYT2, CRABP1, CKB, FAM120B, TLCD4, ALCAM, GFRA3, CD34, BPHL, CALB2, CDS2, RCN3, P4HA2, PRXL2A, ITGA2, TIA1, CAVIN3, COL6A6, TPM1, ECI1, PRDX4, COL1A2, FAP, ATP2A3, AASDHPPT, HSD3B2, KAT8, OLFML3, DCN, PI16, CRYAB, TMEM205, PPP1R14A, BAG2, CDK4, ACO1, CD99, CPA3, CTTN, SERPINH1, EFEMP2, ALDH1L2, SPARC, FABP4, MUC1, PIP, MCAM, NEBL, FBN1, PTGR2, ERGIC1, MFAP5, VIRMA, SEC24D, ADRM1, TAPBPL, BIRC6, MCCC1, FKBP10, TMED2, MYD88, CES1, MACROH2A2, AEBP1, PHYHD1, FRMPD1, SLC44A2, CAVIN2, PPBP, ABCA6, SFRP2, AGPAT3, S100A13, MXRA7, HNMT, COL14A1, PGM1, S100A10, NQO1, ISYNA1, MPV17, SPINT2, BSDC1, PFDN5, MGST1, FARP1, ALDH1L1, CNPY4, MGLL, PDIA5, HAAO, TAGLN, TRARG1, CFD, TIMP2, FBLN2, AOC3, RARRES2, AGPAT1, HSPA12B, SIRT3, S100A1, FADS2, ATP6V1B1, VIT, L3HYPDH, GFRA1, AWAT2, DNAJB2, ARSB, RPL13, ADD3, MAMDC2, FAM114A1, PGM5, LTBP4, NRGN, ALOX15B, HMGB2, SMTN, CRTAP, AKR1D1, PDPK1, ACSS2, PCOLCE, CADM3, HSPA12A, FABP7, LGALS1, COX7A1, CPQ, FGL2, APMAP, FHL1, WIPF1, CFL2, VKORC1, ADA

Column: 12014_2020_Article_9293.nxml--Protein_gene
Caption: pathways (drug metabolism-other enzymes, drug metabolism-cytochrome P450 pathway) were validated by PRM, of which **1**  PRM quantitative results of 9 DEPsMPOTYMPGSTM4IMPDH2ALDH3A1MAOBMGST1CES1GSTT1
Genes (9): GSTT1, MGST1, ALDH3A1, IMPDH2, MAOB, GSTM4, MPO, CES1, TYMP
